Paper: PMC12524284
Gene lists read by software from the paper's tables and supplementary files (Rummagene). Names were converted to human gene symbols, whatever the organism studied; row order is not kept.

Column: foods-14-03289.nxml-Table_A1-Gene_Symbol
Genes (8): LMOD1, MYBPH, CSRNP1, TPM1, MYBPC1, TBX15, MYH2, GAPDH
